Paper: PMC9845263
Source: Rummagene, which extracts columns of genes from supplementary tables. Genes are given as human symbols even where the study used another organism, and not in the table's order.

Column: fgene-13-1052915.nxml--Subtype
Caption: SCKL has been mainly classified into nine subtypes caused by different genes (**Table 2**)  Correlation between genes and subtypes of SCKLSCKL1SCKL2SCKL4SCKL5SCKL6SCKL7SCKL8SCKL9SCKL10Unassorted SCKLPLK4 (MIM 605031)
Genes (6): CEP152 ATR TRAIP NIN CEP63 RBBP8
